Paper: PMC8943143
Source: Rummagene, which extracts columns of genes from supplementary tables. Genes are given as human symbols even where the study used another organism, and not in the table's order.

Column: 41598_2022_8617_MOESM2_ESM.xlsx-proteins_fold_changes_GO-Symbol
Caption: Supplementary Table 1
Genes (200): ABCA3, ACAA1, ACLY, ACO1, ACTA1, ACTA2, ACTB, ACTC1, ACTG1, ACTG2, ADGRF5, AFM, AHSG, AKR1C3, AKR1C4, ALAD, ALDH1L1, AMY2A, AMY2B, ANXA6, APOA1, APOA4, APOB, APOD, APOE, APOH, APOM, ARFGAP2, ARG1, AZGP1, C1R, C2, C3, C5, CA1, CA2, CARTPT, CAT, CDH17, CES1, CFB, CFI, CFL1, CLTC, CNN1, CP, CPB2, CPN2, CPQ, CTRB2, DDX39A, DDX39B, DES, DHRS7, DLST, EEF1A2, EEF2, ENKD1, F12, F2, F5, FABP1, FABP4, FAM110B, FAM3D, FASN, FETUB, FGA, FGB, FGG, FKBP1A, FLNA, FN1, G6PD, GC, GDI2, GLOD4, GSN, GSTM3, GSTM5, GUCA2A, H1-2, H1-3, H2AC1, H2AC11, H2AC12, H2AC14, H2AC15, H2AC16, H2AC17, H2AC20, H2AC25, H2AC4, H2AC6, H2AC7, H2AC8, H2AJ, H2AX, H2BC12, HADH, HELZ2, HGFAC, HNRNPA2B1, HP, HPX, HSP90B1, HSPA1L, HSPA2, HSPA8, HSPA9, HSPG2, IL1RAP, IMPA1, INMT, IPO8, ITIH1, ITIH2, ITIH3, ITIH4, JCHAIN, KNG1, LSP1, LTF, MACROH2A1, ME1, MMRN1, MSLN, MTTP, MUSTN1, MYH11, MYH9, MYL12A, MYL9, NEFH, NME2, NPEPPS, PABPC1, PAK2, PCCA, PDIA3, PGK1, PGK2, PHGDH, PKM, PLA2G4E, PLIN1, PLP1, PNP, PPIA, PPP1R14A, PRDX1, PROC, PROS1, PSMA7, PSME1, PYGL, RAB7A, RAC1, RARRES2, RPL13, RPS4Y1, SELL, SERBP1, SERPINA1, SERPINA3, SERPINC1, SERPINF2, SFN, SLC16A1, SNX29, SOD1, SRI, SSB, SUCLG1, SYTL4, TF, THRSP, TNC, TPD52L2, TUBB, TUBB1, TUBB2A, TUBB2B, TUBB3, TUBB4A, TUBB4B, TUBB6, TXN, UBA1, UGP2, UQCRC1, VCP, VIM, VPS25, XPNPEP2, YWHAB, YWHAE, YWHAG, YWHAH, YWHAQ

Column: 41598_2022_8617_MOESM2_ESM.xlsx-proteins_fold_changes_GO-UniProt_Swiss-Prot_Accession
Caption: Supplementary Table 1
Genes (194): ABCA3, ACAA1, ACLY, ACO1, ACTA1, ACTA2, ACTB, ACTC1, ACTG1, ACTG2, ADGRF5, AFM, AHSG, AKR1C3, AKR1C4, ALAD, ALDH1L1, AMY2A, AMY2B, ANXA6, APOA1, APOA4, APOB, APOD, APOE, APOH, APOM, ARFGAP2, ARG1, AZGP1, C4A, CA1, CA2, CARTPT, CAT, CDH17, CES1, CFB, CFI, CFL1, CLTC, CNN1, CP, CPB2, CPN2, CPQ, CTRB2, DDX39A, DDX39B, DES, DHRS7, DLST, EEF1A2, EEF2, ENKD1, F12, F2, F5, FABP1, FABP4, FAM110B, FAM3D, FASN, FETUB, FGA, FGB, FGG, FKBP1A, FLNA, FN1, G6PD, GC, GDI2, GLOD4, GSN, GSTM3, GSTM5, GUCA2A, H1-2, H1-3, H2AC1, H2AC11, H2AC12, H2AC14, H2AC15, H2AC16, H2AC17, H2AC20, H2AC25, H2AC4, H2AC6, H2AC7, H2AC8, H2AJ, H2AX, H2BC12, HADH, HELZ2, HGFAC, HNRNPA2B1, HP, HPX, HSP90B1, HSPA1A, HSPA1L, HSPA2, HSPA8, HSPA9, HSPG2, IL1RAP, IMPA1, INMT, IPO8, ITIH1, ITIH2, ITIH3, ITIH4, JCHAIN, KNG1, LSP1, LTF, MACROH2A1, ME1, MMRN1, MSLN, MTTP, MUSTN1, MYH11, MYH9, MYL12A, MYL9, NEFH, NME2, NPEPPS, PABPC1, PAK2, PCCA, PDIA3, PGK1, PGK2, PHGDH, PKM, PLA2G4E, PLIN1, PLP1, PNP, PPIA, PPP1R14A, PRDX1, PROC, PROS1, PSMA7, PSME1, PYGL, RAB7A, RAC1, RARRES2, RPL13, RPS4Y1, SELL, SERBP1, SFN, SLC16A1, SNX29, SOD1, SRI, SSB, SUCLG1, SYTL4, TF, THRSP, TNC, TPD52L2, TUBB, TUBB1, TUBB2A, TUBB2B, TUBB3, TUBB4A, TUBB4B, TUBB6, TXN, UBA1, UGP2, UQCRC1, VCP, VIM, VPS25, XPNPEP2, YWHAB, YWHAE, YWHAG, YWHAH, YWHAQ
